Gene lists read by software from the paper's tables and supplementary files (Rummagene). Names were converted to human gene symbols, whatever the organism studied; row order is not kept.

Genes (305): AASS ABRACL ACAN ACKR3 ACTA2 ACTG2 ADAMTS10 ADGRB2 ADGRL1 ADM ANKRD10 ANKRD29 APOD AQP1 ARHGDIB ARL4D ARPC3 ARSA ASF1B ASPM AURKA BGN BIRC5 BOC C1QTNF6 C1R C1S C2 CALM2 CARD10 CASK CCBE1 CCDC34 CCDC85C CCN5 CCNB1 CCNB2 CCT2 CDC20 CDC25A CDCA2 CDCA3 CDCA7 CDCA8 CDK1 CENPF CENPP CENPS CENPW CEP20 CHTF18 CKS2 COL14A1 COL5A3 COL8A2 CPZ CRABP1 CST3 CSTB CTSC CTSD CTSF CTSH CXCL12 CXCL5 CYP1A1 CYP26B1 DBP DDAH1 DDAH2 DKK1 DMRT2 DNM3 DOCK10 DOK4 DPT ECM1 EFEMP1 EGR1 EIF4EBP2 ELN EMILIN2 ENG EPS8L2 ESM1 ESPL1 F5 FABP5 FAIM2 FAM89B FANCI FBXO32 FCGR1A FEN1 FGF18 FIBIN FIZ1 FLYWCH1 FMOD FNDC1 FNDC4 FOSB FOXS1 FST FXYD6 GALNT15 GAS6 GDF15 GINS1 GINS2 GPC1 GPNMB GPX1 GPX3 GRID1 GRP GSN GUCA1A GUCY1B1 H2AZ1 HCN1 HDAC11 HJURP HK3 HLTF HOPX HTRA1 IARS1 IDUA IFI27 IGFALS IGFBP2 IGFBP5 IGFBP6 IL34 IQANK1 ISLR ISYNA1 KCNK12 KCNMA1 KGD4 KIF20A KIFC1 KNTC1 LAMA3 LARP6 LBH LIPG LMNB1 LRRN4CL LSM3 LSP1 LTBP3 LTBP4 LY6G5B MAP1LC3A MAPK13 MARCKS MCM2 MCM3 MCM4 MCM5 MCM7 MDK MEDAG MGAT1 MIS18A MKI67 MMP2 MND1 MRC2 MRPL35 MT1E MT2A MTUS1 MXRA8 NBEAL1 NCALD NCAM1 NDUFA5 NDUFC1 NFKBIZ NHERF2 NOTCH3 NOXA1 NPDC1 NPPB NR4A1 NREP NUCB1 NUF2 NUTF2 OLFM2 OPLAH OTULINL PAMR1 PCLAF PCNA PCSK1N PDE1B PDLIM1 PDS5A PERP PHYHD1 PIMREG PLK1 PLPP3 PNPLA1 POC1A PODN POLD1 PPDPF PPIH PPM1K PRC1 PRPF40B PRR5 PSMC3IP PSRC1 PTGES PTGIS PVR RAD18 RAD51AP1 RALA RARRES2 RASSF4 RGS3 RHBDD2 RHBDL1 RIN1 RMI2 RO60 RPA3 RPL21 RPL23 RPL35A RPS27A RPS29 RRM2 RUSC2 S100A10 SACK1D SAPCD2 SARDH SBF1 SCAF11 SCG5 SDK1 SEMA4A SERPINF1 SERPING1 SESN2 SGO1 SHISA4 SLC22A17 SLIT3 SMOC1 SMOC2 SPC24 SQLE SRPX2 SSBP1 STRA6 SUB1 SUV39H1 SYT4 SYTL2 TCAF1 TCN2 TENT5A TGFBI THBS3 THY1 TINAGL1 TK1 TMED3 TMEM119 TMEM132A TMEM256 TMEM80 TNFRSF6B TPRA1 TPX2 TRIB2 TRIB3 TRIP13 TSNARE1 TSPAN5 TTR TYRO3 UBE2C UBE2J1 UBE2QL1 UFM1 UHRF1 UQCRB VSIR WDR12 WNK2 YPEL3 YPEL4 ZC3H12A ZNF362 ZWILCH
Column: 41538_2026_1039_MOESM2_ESM.xlsx-Fig2_DESeq2Results-label

Genes (599): ACSF3 ADAM19 ADAM8 ADNP AEBP2 AHR ANGPT4 ANKLE2 ANKRD26 ARG1 ARNT ATF1 ATF2 ATF3 ATF4 ATF5 ATF6B ATF7 BACH1 BACH2 BARX2 BATF BATF2 BBX BCL6 BCL6B BHLHE40 BIN3 BMAL1 BNC2 BSPH1 CACNG7 CASP2 CASP3 CBFB CCL20 CDC123 CDC27 CDC45 CDC5L CDKN2C CEBPG CEBPZ CLEC1B CLN8 CNBD1 CPLX4 CREB1 CREB3 CREB3L1 CREB3L2 CREB3L4 CREBL2 CREBZF CTCF DBP DLX5 DMRT2 DMRT3 DMTF1 DONSON DPF2 DR1 DRAP1 E2F1 E2F3 E2F4 E2F5 E2F6 E4F1 EBF1 EEF2 EGR1 EGR3 EIF2S1 ELF1 ELF3 ELF4 ELK1 ELK3 ELK4 EMX2 EPAS1 ERF ERG ESR2 ESRRA ETF1 ETS1 ETS2 ETV1 ETV3 ETV6 EZH1 EZH2 FAM184B FIZ1 FLI1 FOS FOSB FOSL2 FOXA3 FOXB1 FOXC2 FOXD3 FOXJ1 FOXJ2 FOXJ3 FOXM1 FOXN2 FOXO3 FOXO4 FOXP1 FOXP3 FOXP4 FOXS1 GABPA GAD2 GAP43 GATA3 GATA6 GLI1 GLI3 GLIS2 GMEB1 GMEB2 GNAL GRHL2 GZF1 HBP1 HES1 HES2 HES4 HESX1 HEY1 HEY2 HEYL HHEX HIC2 HIF1A HIF3A HINFP HIVEP2 HIVEP3 HLF HLX HMBOX1 HOXA2 HOXA3 HOXA4 HOXA5 HOXA7 HOXB2 HOXB3 HOXB4 HOXB7 HOXB9 HOXC4 HOXC5 HOXC6 HOXC8 HOXC9 HOXD1 HOXD3 HOXD4 HPGD HSF1 HSF2 HSF4 HSPE1 ID1 ID2 ID3 IFNB1 IKZF1 IKZF2 IKZF3 IKZF5 IL33 INSL6 IRF1 IRF2 IRF3 IRF4 IRF6 IRF7 IRF8 IRF9 IZUMO3 JDP2 JUN JUNB KCMF1 KCNMB1 KCNMB2 KIAA1755 KIF11 KLF10 KLF12 KLF15 KLF3 KLF4 KLF5 KLF7 KLF9 LEF1 LMO7 LYL1 MAF MAFB MAFF MAFG MAFK MAX MECOM MEF2A MEF2B MEIS1 MEIS2 MEIS3 MEOX1 MEOX2 MGA MGST1 MGST2 MIER1 MIER3 MITF MLX MLXIP MLXIPL MNT MPC1 MPC2 MSC MSX1 MTF1 MXD1 MXD3 MXD4 MXI1 MYB MYBL2 MYC MYNN MZF1 NAALADL2 NELL1 NELL2 NEUROD1 NFAT5 NFATC1 NFATC2 NFATC3 NFATC4 NFE2L1 NFE2L2 NFE2L3 NFIA NFIC NFIL3 NFIX NFKB2 NFX1 NFYA NFYC NHLH1 NLK NLRP14 NPAS2 NR1D1 NR1D2 NR1H2 NR1H3 NR2C1 NR2F1 NR2F2 NR3C1 NR4A3 NR6A1 OSR1 OSR2 OVOL2 PAFAH1B1 PARVG PATE1 PATZ1 PBX1 PBX3 PDCD10 PDIA5 PDIA6 PDLIM3 PKNOX1 PKNOX2 PLAGL1 PLAGL2 PLEKHA1 PLGRKT PLSCR4 POU2F1 PPARA PPARD PPARG PPP1R17 PRDM1 PRDM2 PRDM4 PROX1 PRPF38A PRRX1 PSMA1 PSMA3 PSMA6 PSMB3 PTEN PUF60 RARA RARG RBAK RBPJ RCOR2 RCOR3 REL RELA RELB RERE REST RFX5 RFX7 RLF RNF144A RORC RPA1 RPL11 RPL13 RPL15 RPL23 RPL31 RPL4 RPL8 RPS11 RPS12 RPS19 RPS2 RPS20 RPS27A RPS29 RPS6 RPS8 RPS9 RRM1 RRM2 RUNX1 RUNX3 RXRB SALL1 SATB1 SEMA5A SERPINA11 SERPINA12 SERPINH1 SF3B5 SIAE SIX5 SLCO1A2 SMAD1 SMAD2 SMAD3 SMAD4 SMAD5 SMCP SMU1 SNAI1 SNAI2 SNAPC4 SNRNP200 SNRPA1 SNRPD1 SNU13 SOX15 SOX17 SOX18 SOX2 SOX4 SP1 SP2 SP3 SP6 SPI1 SPP2 SPRYD7 SREBF1 SREBF2 SRF STAT1 STAT2 STAT3 STAT5A STAT5B STAT6 SYNDIG1 TAL1 TBX2 TBX21 TCF12 TCF21 TCF3 TCF4 TDRP TEAD1 TEAD2 TEAD3 TEX30 TFAM TFAP4 TFCP2 TFDP1 TFE3 TFEB TFEC TGIF1 TGIF2 THAP1 THRA TNFRSF1A TNNI2 TP53 TRERF1 TRHR TRPS1 TSC22D1 TSC22D2 TSC22D3 TSC22D4 TSHZ2 TSHZ3 TXNL4A UBL5 UBTF USF1 USF2 VAMP5 VEZF1 VGLL4 WEE1 WIZ XBP1 YBX1 YY1 ZBTB11 ZBTB12 ZBTB16 ZBTB17 ZBTB2 ZBTB20 ZBTB24 ZBTB25 ZBTB33 ZBTB34 ZBTB35 ZBTB37 ZBTB38 ZBTB39 ZBTB41 ZBTB43 ZBTB44 ZBTB46 ZBTB48 ZBTB49 ZBTB5 ZBTB6 ZBTB7B ZBTB8A ZBTB9 ZEB1 ZEB2 ZFP1 ZFP2 ZFP3 ZFP36L1 ZFP62 ZFP64 ZHX1 ZHX2 ZHX3 ZKSCAN1 ZKSCAN4 ZNF133 ZNF140 ZNF142 ZNF148 ZNF165 ZNF169 ZNF174 ZNF175 ZNF18 ZNF181 ZNF184 ZNF189 ZNF197 ZNF200 ZNF202 ZNF205 ZNF212 ZNF219 ZNF23 ZNF235 ZNF24 ZNF263 ZNF268 ZNF274 ZNF276 ZNF277 ZNF3 ZNF300 ZNF304 ZNF317 ZNF32 ZNF331 ZNF34 ZNF345 ZNF35 ZNF354A ZNF366 ZNF383 ZNF384 ZNF385A ZNF394 ZNF395 ZNF398 ZNF408 ZNF41 ZNF410 ZNF420 ZNF423 ZNF436 ZNF438 ZNF444 ZNF45 ZNF451 ZNF462 ZNF467 ZNF484 ZNF496 ZNF502 ZNF507 ZNF513 ZNF518A ZNF521 ZNF526 ZNF527 ZNF554 ZNF555 ZNF565 ZNF566 ZNF567 ZNF569 ZNF570 ZNF575 ZNF576 ZNF582 ZNF583 ZNF593 ZNF605 ZNF613 ZNF614 ZNF618 ZNF621 ZNF622 ZNF624 ZNF639 ZNF644 ZNF652 ZNF653 ZNF664 ZNF667 ZNF668 ZNF677 ZNF687 ZNF689 ZNF691 ZNF697 ZNF7 ZNF703 ZNF713 ZNF74 ZNF76 ZNF771 ZNF784 ZNF79 ZNFX1 ZSCAN12 ZSCAN16 ZSCAN2 ZSCAN20 ZSCAN21 ZSCAN29 ZZZ3
Column: 41538_2026_1039_MOESM2_ESM.xlsx-Fig4_RawCounts-Gene; 41538_2026_1039_MOESM2_ESM.xlsx-Fig4_MageckResults-Gene

Paper: PMC13789883
